Paper: PMC2996395
Gene lists read by software from the paper's tables and supplementary files (Rummagene). Names were converted to human gene symbols, whatever the organism studied; row order is not kept.

Column: 1471-2407-10-628-S4.XLS-Sheet1-GeneSymbol
Caption: samples that had been subjected to the HR MAS MRS procedure (865 lower and 33**4**)  Additional file 4Significantly lower expressed transcripts after HR MAS MRS. A summary of the 865 transcripts with significantly lower expression after HR MAS MRS, identified using Limma (R/Bioconductor). The columns ProbeUID, AgilentProbeID, GeneSymbol, SystematicName are annotations as given by Agilent. The columns logFoldChange, AverageExpression, t.statistic, p.value and adjusted.p.value are the results from the modified paired t-tests performed by Limma  Click here for file
Genes (681): AAMP, AASDH, ABCF2, ABHD13, ABHD16A, ABT1, ACAA1, ACAA2, ACO2, ACP2, ACTC1, ACTR1A, ACTR1B, ADAM15, ADAT1, ADCK2, ADISSP, ADPRS, ADSL, AFG3L2, AGPAT2, AKNA, AKR1A1, AKT1, AKT1S1, AKT2, AKTIP, ALKBH3, ALOX5AP, AMDHD2, ANAPC2, ANKRD39, ANXA6, AOAH, AP1B1, AP1S1, AP2M1, AP3D1, APEH, ARAF, ARAP1, ARF3, ARFGAP2, ARFRP1, ARHGEF5, ARL2, ARMC7, ARPC1A, ARPC1B, ARPC4, ARRB1, ASL, ASMTL, ATG101, ATG13, ATG5, ATP5F1A, ATP5F1B, ATP5F1C, ATP6AP1, ATP6V0A4, ATP6V0D1, ATP6V0E2, ATP6V1B2, B3GAT3, B4GALT7, BABAM2, BAD, BAP1, BCKDK, BCL2L1, BCL7B, BCL9L, BCR, BSCL2, BTBD2, BTD, C1orf122, C6orf89, C8orf33, CAMK1, CANT1, CAP1, CAPN1, CAPNS1, CAPNS2, CAPZA1, CARS1, CASP6, CCND3, CCNDBP1, CCNY, CCT4, CD276, CD44, CD47, CD99, CDC34, CDC42SE2, CDIP1, CDIPT, CERCAM, CFL1, CHCHD3, CHI3L2, CHID1, CHRNA1, CHST14, CHTF8, CITED2, CIZ1, CLDN4, CLIC1, CLN3, CLP1, CLPTM1, CNDP2, CNNM3, CNOT1, CNP, CNPPD1, CNPY3, COG8, COL3A1, COQ8B, CORO1A, CPNE1, CPVL, CREB3, CRYL1, CSF2RA, CSK, CSNK1A1, CSNK1E, CSRP1, CSTF1, CTDNEP1, CTDP1, CTDSPL, CTPS2, CTSB, CUEDC2, CYB561A3, CYB5B, CYB5D2, CYB5R4, CYP27A1, CYTH2, DAP, DBNL, DCAF10, DCTD, DCTPP1, DDRGK1, DDX19B, DDX56, DEAF1, DHRS4, DHRSX, DHTKD1, DHX9, DLD, DMTN, DNAJB2, DNAL4, DNPEP, DOCK2, DOK1, DRAM2, DRG1, DTX2, DTYMK, DUS2, DUS3L, DYNC2LI1, E2F6, ECH1, ECHDC3, EDARADD, EDC4, EEF1A1, EEF1G, EFHD1, EGLN1, EIF2B4, EIF3C, EIF3K, EIF4A1, EIF4A2, EIF4B, EIF4H, ENO1, EPHB4, ERGIC3, ERLEC1, ESYT1, ETFA, EXOC4, FADD, FADS3, FAHD2A, FAM32A, FBL, FBLN1, FBXW4, FBXW5, FCGR2B, FECH, FIBP, FKBP8, FLII, FLNA, FLOT1, FMNL1, FOXJ2, FTH1, FTHL17, FUNDC2, FXR2, G2E3, GABARAPL1, GCC1, GCHFR, GET1, GGH, GIPC1, GLB1, GMPPA, GMPR2, GNA12, GNA15, GNAI2, GNB1, GNB2, GNL1, GPANK1, GPATCH4, GPN1, GPR155, GRB2, GRHPR, GRN, GSTK1, GTF3C1, GTPBP6, GYG1, HADHA, HCFC1, HDAC11, HDAC3, HDLBP, HEMK1, HFE, HLA-A, HLA-C, HLA-E, HLA-G, HNMT, HNRNPLL, HOOK2, HPS1, HPS6, HS1BP3, HSP90AB1, HSPA8, HSPB8, HTRA2, HTT, HYOU1, IDH2, IDH3B, IFT70A, IL1RN, IMP4, INSIG2, INTS5, IPO4, IQSEC1, IRAK1, ISG20L2, ITFG1, ITGB1, ITM2C, JOSD1, KANSL2, KARS1, KCTD11, KCTD17, KDM1A, KHK, KIAA1328, KIF2A, KIFAP3, KLHDC8B, KLHL22, LAPTM4B, LAPTM5, LILRA2, LILRA6, LMAN2, LRFN3, LRP10, LRPAP1, LRRC20, LRRC3, LRRC42, LRRC73, LTAP1, LYPD3, LYPLA1, LYPLA2, MAD2L1BP, MAF1, MAN1B1, MAN2B1, MANBAL, MAP2K2, MAP2K5, MAP7D1, MAPK12, MAPK13, MAPK14, MAPK3, MAPKAPK3, MBTPS1, MCOLN1, MED22, MEPCE, METTL2A, MFAP1, MGAT1, MICALL1, MIF4GD, MIPEP, MLF1, MLST8, MLYCD, MMGT1, MOB3C, MOGS, MRFAP1, MRGBP, MRPL15, MRPL20, MRPL3, MRPL38, MRPL44, MRPL46, MRPL49, MTCH1, MTFP1, MUL1, MVB12B, MXD4, MYD88, MYH9, NAGK, NCK2, NDEL1, NDUFA10, NDUFS2, NECAP2, NECTIN2, NELFB, NELFCD, NEURL2, NFATC3, NFKB1, NIPSNAP1, NKIRAS2, NME7, NOB1, NOP53, NOP56, NR1H2, NR2F6, NRBP1, NSDHL, NT5C3B, NUP93, NUTF2, NXPH3, OGG1, ORAI2, ORC5, OTUB1, OTUD1, OTUD5, PABPC4, PACSIN3, PAF1, PAK1, PARD6A, PARL, PCBP2, PCCB, PCDH1, PCK2, PCMT1, PDIA6, PDZK1IP1, PEF1, PEX16, PGD, PGM1, PHB1, PHF23, PHOSPHO2, PI4KA, PI4KB, PICK1, PIGF, PIGO, PIGS, PINK1, PIP4P1, PITHD1, PITPNM1, PJA1, PKM, PKN1, PLAUR, PLD3, PLEKHB2, PLEKHJ1, PLEKHM2, PMM1, PMVK, POLA2, POLR2E, POLR3D, POLR3H, PPL, PPP1R7, PPP1R8, PPP2R1A, PPP2R3C, PPP4C, PPT1, PQBP1, PRDX1, PRDX2, PREB, PRKD3, PRMT1, PRMT2, PRMT5, PRPF31, PSAP, PSEN2, PSMB8, PSMC3, PSMD2, PSMD7, PSMD8, PSME1, PSMF1, PTGES2, PTGR1, PTGS1, PTOV1, PTP4A1, PTPRO, PYCR1, RAB11B, RAB1A, RAB20, RAB32, RAB40C, RAB5C, RABGGTA, RANGAP1, RASSF1, RBM23, RBM7, RCC1L, RCHY1, RHBDD2, RHOA, RHOC, RIC8A, RIOX2, RIT1, RNASEH2B, RNF121, RNF166, RNF216, RNF8, RNPS1, RPL10, RPL21, RPL39L, RPN2, RPS2, RTCB, RTL6, RTN4RL1, RUVBL1, RUVBL2, SAMD1, SAMM50, SASH3, SCAMP2, SCAMP3, SCYL1, SDC3, SDHA, SDHC, SEC22A, SEC23B, SEC24C, SEC61A1, SEPHS1, SERINC3, SERPINA3, SESN2, SFT2D1, SFT2D2, SGTA, SHC1, SHKBP1, SHLD1, SHMT2, SLC25A11, SLC25A19, SLC25A24, SLC25A25, SLC25A4, SLC25A5, SLC27A4, SLC35B3, SLC35F6, SLC35H1, SLC44A1, SLC4A2, SLC61A1, SLC66A2, SLX9, SMARCB1, SMIM3, SMPD1, SMPDL3B, SNAP47, SNRPN, SNX12, SNX17, SRI, SRM, SRP68, SRSF9, SSR2, ST3GAL1, ST3GAL4, STAM, STARD7, STAT5A, STBD1, STIP1, STK11, STK24, STK32C, STK35, STN1, STOML1, STOML2, STX18, STX4, STX5, STYXL1, SUCLG1, SUMO3, SUN2, SURF6, SUSD1, SYNGR1, SYNGR2, SYPL1, SYTL3, TADA3, TAGLN2, TAX1BP3, TBC1D10A, TBC1D22A, TCP1, TDP2, TEX261, TFIP11, TFRC, TGFB1, TGIF2, THAP11, THAP7, THAP8, THOC5, TIMM44, TINF2, TJP3, TLE5, TLN1, TLR7, TM9SF2, TMBIM1, TMED1, TMED5, TMEM109, TMEM115, TMEM121, TMEM59, TMEM79, TNFSF13, TNIP2, TNPO3, TOM1, TOMM34, TOMM40, TOP3B, TOR3A, TPD52L2, TPRA1, TPRG1L, TPRN, TRAF3IP2, TRAFD1, TRAPPC3, TRAPPC6A, TRIB3, TRIM14, TRIP12, TRPC4AP, TSC22D1, TSC22D4, TSPAN33, TSPO, TST, TUBA1A, TUBA1C, TUBGCP2, TWF2, TXLNA, TXN2, TXNDC9, TXNL4B, TXNRD2, TYK2, UBA1, UBAC2, UBE2E2, UBE2G1, UBE2L6, UBE2M, UBL7, UBQLN4, UBXN6, UCHL3, UCKL1, UFSP2, UGP2, UNC50, USP19, USP5, VARS1, VCP, VMA22, VPS26A, VPS26C, VRK3, WDR46, XBP1, XRCC6, XRN2, YARS1, YIPF5, YKT6, ZDHHC18, ZDHHC4, ZFAND2B, ZMAT5, ZNF226, ZNF576, ZNRF1, ZYX
